Paper: PMC5070903
Gene lists read by software from the paper's tables and supplementary files (Rummagene). Names were converted to human gene symbols, whatever the organism studied; row order is not kept.

Column: ejhg2015252a.nxml--Gene
Caption: of 10 tumors, 9 showed a POLE or POLD1 variant that (probably) affects function (**Table 1**)  Overview of patients with a POLE/POLD1-EDM mutated tumorPOLEMLH1PMS2MSH6MSH2POLD1
Genes (6): MLH1, MSH2, MSH6, PMS2, POLD1, POLE
